Paper: PMC12122081
Gene lists read by software from the paper's tables and supplementary files (Rummagene). Names were converted to human gene symbols, whatever the organism studied; row order is not kept.

Column: btaf288_supplementary_data.pdf-1-Terms_1
Genes (10): ARF1 CEACAM6 COL9A2 GRN GSTP1 MMP7 SLPI SPP1 TFF1 TFF2

Column: btaf288_supplementary_data.pdf-1-Terms_2
Genes (9): CD4 CD44 CEACAM1 ERBB4 MUC5AC MUC6 PLD2 SORT1 TRAF2
